Paper: PMC12077895
Gene lists read by software from the paper's tables and supplementary files (Rummagene). Names were converted to human gene symbols, whatever the organism studied; row order is not kept.

Column: jci-135-181775-s243.pdf-10-Targets
Genes (21): BAD, BCL2L11, BCL6, CD14, CD163, CD27, CD274, CD4, CTLA4, GAPDH, GZMA, GZMB, ICOS, IL7R, INPP4B, NCAM1, PDCD1LG2, PTEN, PTPRC, S100B, SMN1
